Paper: PMC10061837
Source: Rummagene, which extracts columns of genes from supplementary tables. Genes are given as human symbols even where the study used another organism, and not in the table's order.

Column: 13058_2023_1639_MOESM14_ESM.xlsx-main_cluster_averages_1-Table_S7_The_expression_level_of_key_immunotherapeutic_biomarkers_in_HER2neg_TNBC_and_HER2low_TNBC
Caption: targets, such as PD-1/L1, CTLA4, CD47, CDK4/6, PARP1/2 and DDR1/2 (Fig. 7A; Additional file **14**)  Additional file 14: Table S7. Showing the expression level of key immunotherapeutic biomarkers in HER2neg TNBC and HER2low TNBC
Genes (10): CTLA4, CDK4, DDR1, CD274, CD47, PARP2, DDR2, PARP1, CDK6, PDCD1
